Gene lists read by software from the paper's tables and supplementary files (Rummagene). Names were converted to human gene symbols, whatever the organism studied; row order is not kept.

Genes (123): DLG3, DDAH1, POGLUT3, MLLT6, DYNC1LI2, FSCN3, FMR1, RBM3, ARHGAP12, KPNA3, CTIF, C6orf62, ELAVL1, CSTF2T, CXCL12, BHLHE22, BTLA, WBP1L, PBX2, IKZF4, CSNK2B, SGSM1, ATP11A, ELL2, ASF1B, BHLHE41, CNOT2, SLC2A1, C4orf46, CACNB1, SYNDIG1, SP8, FZD4, CDV3, ZC4H2, ANKS1B, CAMKK2, PCDH19, COG3, EIF4EBP2, JADE2, BRPF1, CRIM1, PPP1R12A, CNR1, PCNX4, ETV5, CCDC6, ESRRG, ATP2B2, PTPRD, ZDHHC22, EXOC5, CNIH2, EFNB3, CCDC117, ARPP19, NAA25, SZRD1, NHLH2, LDLRAD4, EFHC1, HNRNPDL, KAT7, GIGYF1, LYPD6, DSC3, CTDSP2, DEPDC1B, HNRNPD, APPL1, ARX, SCRT1, NRP1, CALM1, BTF3L4, ATP6V1C2, ARHGDIA, FOXP4, CSMD1, MBNL1, CAMK2N1, GRIA4, IGF1R, ATG14, CHD1, FGF7, LRATD2, ACAP2, ATP11B, MTERF4, MARK1, KRT17, NCK2, PAPOLA, CALCR, CDK2, SYNRG, ARNT2, BCL11A, ADGRA2, CEP350, CDH11, KRAS, PURB, CPEB2, CORO2B, SRF, INTS6L, TMEM245, KHDRBS2, GLIPR2, GABRA1, DDX52, NOVA1, GTF3C2, BICD1, SMCR8, CALD1, EPAS1, MSL1, IGF1, CLCN3
Column: NIHMS323367-supplement-9.xls-miRNA_target-X24
Caption: more positive siRNAs (confirmed hits); Green, genes with <2 positive siRNAs. See Supplementary Tables 2–**8**

Genes (129): TOM1L2, IRF2BPL, CANX, NABP1, LURAP1L, ING5, BSN, DDX3X, FAM117A, MEAF6, CHST12, EXTL3, H3-3B, DACH1, RASL10B, MTMR2, ARK2N, EIF4EBP1, CTDSPL, ATRX, CREBRF, ARGLU1, CITED2, CRB2, CNOT2, CADM2, ELF5, C14orf119, DCTD, KPNA6, PDE1B, BTRC, CD209, CALM3, LRRIQ4, ETV1, SRSF10, IGF2BP1, NUP153, RBSN, ERMAP, NAP1L1, LRP1B, DLGAP2, IL16, SLC4A8, PARM1, PAIP2B, PEDS1, ASH1L, FAXC, NXPH1, STRBP, FRMD4A, CALD1, LRRC15, CPEB4, EIF5B, B4GALNT1, CADM1, ARRDC3, CRIM1, GATAD2B, AP1M2, GPR88, CTNNA2, BEST1, ATP8B2, MRTFA, ATG2B, AGFG2, SEMA3A, CREBZF, CAPN5, NRK, FBXO21, ATP1B1, DMD, CCDC178, MYT1L, BIVM, TET3, MTMR12, CALCR, SMC6, GNPTAB, RALGPS1, IPO9, GALNT13, RNF114, HBS1L, BZW1, ETS1, DACT1, IP6K1, ASXL2, ATP5MC3, CD164L2, FLRT3, CEP135, CCNT2, ARHGEF2, MIER1, KIAA1328, CAMTA1, PPP1R3D, EFCAB14, TENT5A, AP1S3, EEA1, WBP1L, HELZ, KSR2, PAX8, LAMC1, CD2AP, DLG1, HIF1AN, CLIC4, BSDC1, ARHGEF11, CPSF6, CLDN11, CDYL, RABEP1, LEF1, MRPL17, EDEM3, SLC12A1
Column: NIHMS323367-supplement-9.xls-miRNA_target-X25
Caption: more positive siRNAs (confirmed hits); Green, genes with <2 positive siRNAs. See Supplementary Tables 2–**8**

Genes (124): OSBP, PTPN11, ELAVL3, BMP3, KLF3, CNN3, DNAJB9, FAM222A, ATG16L1, SORCS1, KDM6A, RICTOR, BRCC3, DIRAS1, HBEGF, ARHGEF3, GXYLT1, EPB41L1, KCNS2, CDKN1C, S1PR3, LUC7L3, SYNDIG1, MAGED1, HIPK2, ARRDC4, CTNNBIP1, TMEM248, LRRC57, DIAPH2, AMER1, CDC25B, HOOK1, CPSF6, KIF1B, GALNT10, AP2A1, PXDC1, CNOT6, TRAF7, MTF1, NRF1, RUNX1T1, GCLM, CALM3, IGSF3, ARHGEF7, DOLPP1, CD47, MFAP3L, PARP11, AP4S1, PDCD4, SOCS6, OTUD3, MEF2D, YOD1, CCN2, XYLT1, KANSL1, GM2A, CPEB3, TMEM229B, DLGAP4, MRGBP, PCDH17, ARHGAP19, PDIK1L, FBXO11, CBX4, HMOX2, LDLRAD4, ITCH, KDM5B, ELMOD1, STX3, HAPSTR1, ATAD2, DDX52, LIMD1, CAPZA2, CELF2, GRIK2, SMAD4, NR2C2, EHF, FAT3, ATXN1, ATP6V1A, CNOT6L, CALN1, ZMIZ1, CNTRL, HTRA2, DMXL1, MTMR9, BZW2, EFNB2, CASC3, DDX3Y, CCNJ, B4GALT5, MAP3K1, CTNNA2, IRF2BP2, F13A1, ATMIN, IL1RAPL1, MTPN, ZFC3H1, PARVA, C1orf174, SINHCAF, CDYL, ATRN, FHIP2A, CSDE1, HTR4, SH2B3, MIPOL1, GLIS3, NACC1, KCMF1, LHFPL2
Column: NIHMS323367-supplement-9.xls-miRNA_target-X26
Caption: more positive siRNAs (confirmed hits); Green, genes with <2 positive siRNAs. See Supplementary Tables 2–**8**

Genes (132): LMOD1, ARID4A, CDV3, B4GALT5, CCDC89, ERG, SLC4A4, DPYSL2, TSPOAP1, ZC3H7B, ATXN7, HNF1B, SGCD, SNTB2, PARVA, KCTD11, MCMBP, EML4, JPT1, NYAP2, LRRC15, DNAJA2, BICRA, KANSL3, BCLAF3, CTCF, FCHO2, FGD6, ZBTB26, FNDC3B, CBFA2T2, RO60, NT5C3A, CELF2, GALNT17, ATXN2L, CD2AP, ARID1A, CCDC117, RIMKLA, MAP2K4, PPP1R3F, FAM53C, FBN2, IGF2BP2, STX16, CREB5, CDH2, CCDC178, COMMD7, PRKAA2, ZNF652, STX5, CBX6, CAPRIN1, AOPEP, MAGIX, IGF2BP1, EDEM3, KCNK5, ITPKB, CEP350, COIL, SAMTOR, PDGFRA, DCUN1D3, PAXBP1, NUFIP2, FLNA, DCLRE1B, BRPF3, HADHB, MLLT3, NFASC, ATP2B2, LPCAT3, COPS2, CAMK2G, DTNB, C1orf21, APLN, STK24, RD3, TANC2, CAMTA1, ATG2B, FAXC, CERCAM, ENAH, QSER1, MTX3, KCNA1, SP7, BMPER, ARVCF, DAAM2, OTUB1, KPNA6, EPHA7, DSEL, BORCS6, DIO1, HSBP1, CTNND2, DTNA, CTTNBP2NL, CHIC1, CRB3, C21orf91, NKAPD1, RESF1, MOB1B, APBA3, GPR155, ZFAND5, INPP5A, CNOT6L, PAPPA, OTULINL, GTF3C2, MAPRE1, DHX35, ARHGAP26, MYLK2, CAMK2A, ATP11A, HIVEP2, GRB7, BAGE3, CDK13, RAD23B, KSR1
Column: NIHMS323367-supplement-9.xls-miRNA_target-X27
Caption: more positive siRNAs (confirmed hits); Green, genes with <2 positive siRNAs. See Supplementary Tables 2–**8**

Genes (128): ARID4B, ZNF518A, OTUD7B, FMR1, TMEM266, CHL1, CCND1, INO80E, COL1A1, TSTD2, CPEB2, AXIN2, DMRTB1, CRACDL, COL4A3, STARD13, GRB10, ATP11A, CELF6, SYNGAP1, KLHL3, TET2, MINK1, DICER1, HTR2C, DAG1, CCZ1B, CAPN5, NAP1L4, GTPBP1, IL17RD, ATP1B1, DAB2IP, CAPN6, PLCXD3, ERG, LRRC15, EHD1, UBFD1, HELZ, KCMF1, KLF13, NFIB, ARL4C, CELF2, FNDC4, RCHY1, ARHGDIA, ZHX3, CALB1, CRK, HOXA3, IQSEC2, CLIC2, HECTD4, ETAA1, DNAJC8, DAZAP1, DAPK1, AGAP2, FAR1, EXTL3, BMPR1A, PAPPA, MAP3K3, ARFGAP2, CAMTA1, TNRC6B, BAG5, BACH2, DUSP16, RNF185, CNTNAP1, GPATCH2L, CD47, HNRNPR, FOXJ3, CHD1, FOXL1, NAP1L1, NFAT5, EBF2, PEG10, SZRD1, DHX40, RBM14, KPNA2, SLC71A2, HS3ST2, NCAM1, CHI3L1, TEX261, ZNF362, SYNDIG1, APH1B, CREBZF, CDCA7L, AGO1, BICDL2, TMEM200B, PRKCI, ESR1, SPATS2, PATL1, FBXL16, ATP11C, CREBRF, CAMK1D, LRRC41, TANC2, KSR2, KHNYN, RSAD2, GAS7, KLF12, HMGCR, FZD5, CSNK1G1, PHC3, PSD3, ATXN1, EFNB1, ETNK1, E2F4, FGF1, SKIDA1, BCL11B, EBF1
Column: NIHMS323367-supplement-9.xls-miRNA_target-X28
Caption: more positive siRNAs (confirmed hits); Green, genes with <2 positive siRNAs. See Supplementary Tables 2–**8**

Genes (123): RCC2, RANBP3, JPH1, TRAPPC14, ITGA9, ARPC1A, RPA1, ETV6, DORIP1, CABLES1, SCAF1, NAV2, CORO1C, FOXO4, PITPNA, APLN, DIO2, CMTM6, KLHL14, TCF20, ATP2B4, MECP2, EDEM1, DIP2C, CBX7, DCP1A, EDA, IKZF4, ARHGAP5, CASD1, CASZ1, LHFPL4, SRSF1, CAMLG, EGR3, TMEM26, ZNF148, CDKN1A, HOXA5, ISL1, PTP4A1, FAM222B, COL1A2, DCP2, CPA4, GAB2, LDLRAD4, CLCN5, NR6A1, PKNOX2, ATP1B1, NLRP3, FSTL4, SPRYD7, HSPA12A, KLF12, AZI2, TAB2, EXTL3, FBXO21, MSRB3, CRTC1, JAK1, MBD6, ATP13A3, CCNL2, CDK13, BMPR2, FBXO11, NKAPD1, RBFOX3, CNOT6, CPEB3, CARMIL3, LOXL2, DHDDS, DPYSL2, IQSEC2, SRSF6, ARHGEF17, TRMT9B, FADS6, HIC2, TFRC, BCL2L2, ARL4A, PPARGC1A, KMT2A, COL12A1, ATAT1, GXYLT1, CITED2, FZD1, CILK1, BCL2L11, GHR, EBF1, MAP3K9, B4GALT6, FBXL7, GIT1, NREP, EIF4G2, TULP1, SYNJ1, EHMT2, INSC, CAPRIN1, PIM1, CTCF, NEXMIF, ETV5, DDX3X, ZBTB41, CTDSPL, DCBLD2, PCBP1, ADGRB3, DNAH11, MARK4, CDK5R1, PEG10, NRG1
Column: NIHMS323367-supplement-9.xls-miRNA_target-X29
Caption: more positive siRNAs (confirmed hits); Green, genes with <2 positive siRNAs. See Supplementary Tables 2–**8**

Genes (125): KCNAB1, NUFIP2, BCL7A, TCIM, TLNRD1, FXR1, GRPEL2, EPHB2, PCBP2, MAX, KATNBL1, CTDSPL2, CBL, SC5D, FAM114A1, KCNA1, GSKIP, ING5, DLGAP2, RNF220, ITCH, BLCAP, CABLES2, CBFA2T2, C1orf210, FNDC3B, MYCBP2, MECP2, PSD, ATP6V1A, EIF5, CEP85L, BAZ2B, GLI2, TNKS, CAMTA1, FAXC, CNNM4, LIN28A, CELF2, KIF3C, LIF, THRA, CX3CL1, ENAH, IPO7, ARL4C, LRRC8E, CPEB1, SREK1IP1, CDKN1C, FEZ2, KDM5C, SMARCD1, EML2, MEIS1, SH3RF3, LUZP2, COPS7B, NSUN4, CREB3L1, CLEC2D, DOCK11, BAHD1, EFNA3, GANAB, AZIN1, KCNC1, DIS3, IQSEC2, MEIS2, CCNP, EDAR, AR, CAST, CCDC149, DENND6A, CCNL1, CRTC1, FMNL2, ARHGDIA, CHD7, IQGAP1, ILF3, FZD5, ZNF532, DLG2, MIB1, GBA2, JUP, MSL2, GNAI2, RIMS4, CLTC, OGT, COL24A1, ATP2B1, BNIP2, TMEM65, ARHGEF3, DLC1, NCBP3, PLAG1, DCUN1D3, CPD, ATP2B2, PLAGL2, CD163, ARK2N, NUP160, HYCC2, PURB, ARX, CLIP4, DNAJC11, TRPS1, EHMT1, RNF26, LRRC59, FAM91A1, ESRRG, MLLT6, FGA, TMEM154, VDAC2
Column: NIHMS323367-supplement-9.xls-miRNA_target-X30
Caption: more positive siRNAs (confirmed hits); Green, genes with <2 positive siRNAs. See Supplementary Tables 2–**8**

Genes (118): LIMD2, TMEM183A, GABARAPL1, COL3A1, DDAH1, CEP85, FXR1, CNOT1, IVNS1ABP, KIF1B, CREB3L1, PPP2R3A, KIF6, HDAC4, CEBPA, DNAAF9, RIT1, MYADM, PLXNA2, RGS4, ATAD2, KCNMA1, SLC4A10, ZNRF3, PPP1R15B, MLLT11, DND1, GNAI2, CNNM3, MAP2, ATP8A1, KDELR2, GPR3, FAM120C, CELF2, RNF44, MAF, ARID4B, TRAPPC8, CDH2, SWT1, TMEM250, DHCR24, SREK1, DNM1L, CNOT2, CALU, DPYSL3, B3GLCT, CBL, CAST, EIF5, MAZ, FEM1C, LLGL1, ESRRA, UBE2R2, NFAT5, CD247, BSN, BCL7A, PTPN12, FBXL17, CLCN5, SAR1A, CRTC3, CABLES1, SZRD1, MN1, FNDC3A, ZCCHC14, ARHGEF9, TENT5C, CALN1, CACNA1G, ENC1, PRKD3, NUFIP2, BMP3, DPF2, CPLX2, DLX2, ETV1, LAMC1, SLC39A6, ZIC3, EIF1AD, ARFIP1, MYCN, DAGLA, ATF1, XTBD1, BMI1, GNG2, DCAF10, CALB2, EIF4G2, GLS, NAP1L1, CNN3, LARP4B, KDM5B, PHACTR2, VAPB, CCPG1, CCN2, GATAD2B, MSI1, KDM5C, BAMBI, MAP3K11, PDE4D, ATRN, SRCAP, CSRNP2, PARD6B, DCBLD2, ELAVL2
Column: NIHMS323367-supplement-9.xls-miRNA_target-X31
Caption: more positive siRNAs (confirmed hits); Green, genes with <2 positive siRNAs. See Supplementary Tables 2–**8**

Genes (126): NFIB, JPH4, CWF19L1, TMEM121B, WWOX, ATP1B1, FAIM2, ICE2, PDCD10, SPICE1, CREBBP, ATXN7L1, CCSAP, MPDU1, USF2, GTF2I, CANX, CTCF, ZNF280C, PCDH19, CAPZA2, SLITRK2, CACNA1I, BCL11A, GXYLT1, ATXN1, CREM, SDC2, MAPK1IP1L, FOS, GDPD1, PRDM4, ATL2, HHIP, MACIR, LRRC8A, CCDC6, CD69, BZW2, CACNA1C, GNAT1, DIS3, DNAAF9, DVL3, PCLAF, RIMKLA, RANBP17, E2F7, MAT2B, ENC1, CREB3L1, FBLN7, C6orf120, ZXDC, LIF, REV1, EIF2AK3, SEMA4G, ARL10, KITLG, CPNE8, MCAM, GPR62, DCX, BMPER, ZNF275, BEND4, MYLK3, PDPK1, B4GALT1, DDX3X, ETNK1, CFDP1, FSD1, SLC1A3, CALD1, KDR, NAP1L5, LDB2, SLC6A1, GRHL2, TRAPPC8, MORN4, ATRNL1, MYO19, RIMS1, SCAMP1, STK4, CHRM2, CRTC1, GNS, KPNA4, EXOC5, PIGA, DNMT3B, CD300LF, MINAR1, LHFPL3, UGGT1, CNTN4, CD320, BMPR2, MYLIP, ARHGAP19, CDK6, RPL23A, FHIP2A, FBXO3, DOK4, ELOVL7, COL5A3, DCLK3, GATAD2B, MYH10, RAB5B, RNF139, ARHGAP35, ATG2A, CORIN, NFASC, CSRNP3, LEPR, DSCAML1, BIRC6, CNOT6L, FNTB
Column: NIHMS323367-supplement-9.xls-miRNA_target-X32
Caption: more positive siRNAs (confirmed hits); Green, genes with <2 positive siRNAs. See Supplementary Tables 2–**8**

Genes (119): CROT, MYLK4, FBH1, CARM1, LYPD3, B3GNT5, CRTC1, NFIB, ARHGAP44, DLGAP2, CD164, RNF166, GAB1, NFYB, FAM168B, ENPEP, GSE1, C10orf90, CPEB4, IMPACT, KLHL42, CDC42, ARHGEF1, CHST7, MIGA1, LIMD2, BAZ1A, FBXL14, NKX3-2, ARL2, SYN1, HYCC2, NUAK1, MAP3K3, GLS, CEMIP, DEDD, BCL11B, DCLK1, GTPBP1, HIPK2, COPS7B, NFIC, LSM14A, BNIP5, DDX3Y, CDC42SE1, DPP10, PFN2, WNK1, CPD, GPR180, ATP2B2, DUSP3, ATAT1, RAD9B, EBF3, VCP, DCUN1D4, CFL2, CRACD, PHF21A, FOXP1, KPNA1, RPGRIP1L, FAM167B, B4GALT5, EPB41, EP300, NF2, PTGR3, EIF5A2, MRAS, CREB5, CACNB1, SOX5, ACAP2, AUH, CADPS, FAM76B, LMO3, GNG3, C5orf15, MAX, CDC14B, PPP4R3B, VEGFA, ATXN1, CBX2, ASF1A, CHSY3, BRD1, ARK2C, BPTF, SP1, RASAL2, PDE11A, DDIT4, PIM2, NCOA2, SRSF7, C3orf52, CELF1, DNAJC27, GOSR2, MTPN, CORO1C, NAPRT, HNRNPA3, CEP120, CCDC88A, SARM1, CDON, CTBP2, E2F3, UBE2D2, FSTL4, CTDSP2, GTPBP2
Column: NIHMS323367-supplement-9.xls-miRNA_target-X33
Caption: more positive siRNAs (confirmed hits); Green, genes with <2 positive siRNAs. See Supplementary Tables 2–**8**

Genes (114): FOXK2, SRSF3, CRKL, USF3, TRIM67, CEP68, KMT5A, NDST1, CDC34, GPR3, MSL2, CYB5B, CA7, ARL3, ENAH, MAP4K4, DIP2A, CTNND2, CCDC88C, DCAF5, HIF1AN, MEF2D, FGF13, RIMKLA, BAHD1, FGF18, SPTSSA, EOGT, SMG1, CPM, OPCML, ELAVL2, ARHGEF17, ZBTB34, BCL11B, LSM5, CHGA, ESR1, SRSF10, PHF19, IQSEC1, ATXN1, BCL2L11, N4BP3, OTP, RXRB, ZFPM2, NLK, EPHA8, HOOK1, PMP22, MAGED1, CBX3, NR2F2, DNAJA2, SLC41A1, NRIP1, NFIX, KLF12, NSG2, PTCH1, SOX6, DENND4B, MYLIP, CDC42BPA, BRWD1, CNNM4, GANAB, LEMD3, AGO3, PDCD4, BACH2, ASH1L, DIP2B, CNNM1, CCDC6, TET3, HMGA2, CSMD3, PLPPR2, DICER1, LRRFIP1, PPM1L, HIVEP3, RYBP, CC2D1B, CAPN2, MDGA1, CPEB1, CREB5, DUSP19, BACE1, NBEA, RAP1GAP2, ZKSCAN2, MKLN1, CLCN3, CAMTA1, EFNA1, DTX4, CDCA7L, GET4, CELF2, ALKAL2, HDAC7, ARK2C, LMTK3, FBXL16, SEMA3A, HOMER2, ERLIN1, CRK, HECW1, CADM1
Column: NIHMS323367-supplement-9.xls-miRNA_target-X34
Caption: more positive siRNAs (confirmed hits); Green, genes with <2 positive siRNAs. See Supplementary Tables 2–**8**

Genes (116): FHIP1A, PRPF38A, CCNE1, SOCS3, HIC2, MECP2, CDK5R1, IP6K1, DYRK2, BCL11A, BAG5, SRSF1, CAMK2A, FRAS1, CLASP1, MAMDC2, GOSR1, VTI1A, CSNK1G3, CDK6, FBXW4, GABBR2, ETF1, CACFD1, CCDC80, NUFIP2, CHMP7, LANCL3, LMX1A, OTUD4, PLA2G6, ARHGAP31, DPP8, FCHSD2, AGFG2, OR51E2, BAHD1, CUX2, NKX2-2, KCNH8, CYCS, KMT2A, STON1, SLF2, BSN, UBE2H, NEBL, SNX6, LMAN2, CNOT2, SMYD5, LUC7L, SMIM3, CTSC, ADGRB3, CDC14B, DNMT3A, NAA15, CCDC6, EPHA8, SLC30A8, ZNF536, CTDSP2, ATP11B, RXRA, PDIA6, MECOM, EPHB1, NFIB, DYRK1A, BMERB1, SCN4B, ARHGAP35, CTNNBIP1, OSBPL3, ICA1L, CAPNS1, KLF13, COPS7B, CUL5, CTNND1, GXYLT1, HSPA8, B3GALT2, KNOP1, DCUN1D3, ARRDC4, ARID5B, GTF2A1, CACNB2, DOK4, DAAM1, EML1, CRTC2, HNRNPA2B1, PCDH17, RBM24, BMPR2, TANC1, MSL2, N4BP2L1, EGR2, SAMTOR, DIAPH1, NMNAT2, EIF5, BCL2L11, LIFR, FMR1, SGPL1, CCNY, NDFIP1, ITPR2, ENC1, FAM222A, CPEB2
Column: NIHMS323367-supplement-9.xls-miRNA_target-X35
Caption: more positive siRNAs (confirmed hits); Green, genes with <2 positive siRNAs. See Supplementary Tables 2–**8**

Genes (116): DENND10, DCP1A, HMGCS1, MAPRE2, DIAPH2, EN2, HNRNPA3, SLAIN2, MEF2D, HMGB1, LRRC31, MTSS1, FNBP4, BAIAP2, VEZF1, ERF, FBXO30, MECP2, CNOT4, NUFIP2, SP8, IER5L, CCPG1, RPP14, LIMS2, B4GALT6, NAV3, PBX2, BPNT2, EGR1, NRF1, LMBR1, HTRA2, DDX17, ARL10, NCMAP, CUL5, SLC38A1, CEP63, CDK19, BCL6, NR4A3, FZD5, RBM27, EEF2, DAAM1, GRIK3, ATG9A, ATRX, DUSP8, DNM3, NDFIP1, ETS1, GDF5, PFN2, SHANK2, CUL3, CTBP2, CYCS, GRM1, BDH2, EFNB2, CAST, IKBKE, ESRRG, COPZ1, KLHL3, PHF2, DYRK1A, SELENON, CDK6, BAZ2A, CSMD2, EPC2, CNOT6L, CITED2, SPRY2, DOT1L, CIT, PROSER1, ADGRB3, FBXO8, GPR26, MTF1, CENPK, CD164L2, KIF3B, SLC35F1, CACNG4, MTX3, PAK6, STX1B, CABLES1, PEG10, TRAM1, CYFIP2, CCDC178, CCNL2, NLGN4X, INPP5B, FCHSD1, PBRM1, SOX11, CREB3L2, CBX6, SUSD5, ZC3H7B, BTBD7, HACD3, KCNC1, NRL, CAPN7, PLAGL2, BNC2, EIF4E, RABGEF1
Column: NIHMS323367-supplement-9.xls-miRNA_target-X36
Caption: more positive siRNAs (confirmed hits); Green, genes with <2 positive siRNAs. See Supplementary Tables 2–**8**

Genes (114): PRICKLE2, BCLAF1, ZFPM2, GPR61, CBFA2T3, NFIX, DPYSL2, NHS, PRP4K, CDH12, MBOAT2, BAZ2A, NPEPPS, LYPD6, CORO1C, FAM117A, AGAP2, ARL5B, TADA1, EI24, HNRNPUL1, CPEB1, SENP1, TLK2, DAB2, BTF3L4, CASC3, KIAA1328, PLEKHH2, NIP7, DCP1A, QSER1, EDA, CLCN5, SMG1, CAV2, FNIP1, ACAP2, HNRNPC, NUMBL, FLRT2, STXBP5L, DDX5, MAU2, CRTAM, CD207, MNT, PITPNM2, RNF138, HDGF, ONECUT2, RARB, PRRC2C, BICRA, PRKACB, FNBP4, C1orf198, EYA4, KLF13, ATXN1, DOCK3, GSK3B, SGTB, DCUN1D4, KCNH3, EIF4A2, N4BP1, SMAD2, EMSY, CYLD, PBX3, EDEM3, FOXJ3, CALN1, BTBD10, DCX, OPN4, CHD9, FGFR1, AGO1, SPTLC3, IKZF1, PCP4L1, SLC39A14, ITGB8, CCDC88C, JADE2, PLPPR2, ATP13A3, IGFBP3, TAF4, KRT80, PIEZO2, ZNF609, MIDEAS, CSNK1G1, CLOCK, C1orf122, ENAH, DGKI, CD47, CPEB4, BAHD1, JMJD1C, BIRC6, EP300, DYRK2, ITK, GADL1, FGF11, MEIS2, TRDMT1, FNBP1, EEIG1
Column: NIHMS323367-supplement-9.xls-miRNA_target-X37
Caption: more positive siRNAs (confirmed hits); Green, genes with <2 positive siRNAs. See Supplementary Tables 2–**8**

Genes (118): GABRB3, IL1R1, AGO2, ERLIN2, MLLT6, PRKAR1A, CDC14A, BMPR2, KCNC1, FNDC3B, KCNA1, CDH20, ELFN2, CSMD1, GTPBP1, EBF1, FOXO3, CCDC71, CNTNAP2, CBFA2T3, HIF1A, CNR1, LARP4, HACD3, CC2D1B, EPN2, LCOR, EDAR, MLXIP, BBC3, DLGAP2, EAF1, NOVA1, CHERP, CDC25A, PCDH1, SYN3, ENTREP3, OTUB2, PTBP1, TMEM129, NUFIP2, GGT5, KCNJ10, KDF1, PBRM1, FNBP1L, CREBZF, PCDH19, APMAP, JOSD1, L3MBTL4, RETREG3, MINDY2, DMTN, CFL2, IKZF4, FRMD4A, EED, TCF12, CNOT2, BTLA, MXD1, DCP2, UBE2N, DCP1A, SOX17, HOMER2, EML3, BCL11B, SCAF8, FZD5, TBL1XR1, SPOCK1, ZC2HC1C, TSPOAP1, PLEKHM2, DENR, PSME3, DLL1, AUTS2, PPFIA4, HEG1, NCAM1, CRKL, BICC1, OLA1, TEAD3, MAGI3, DNAJB9, RIMS3, DAG1, MYRF, ZNF148, SLC6A6, CBL, BRD10, DESI2, FNDC3A, CLCN6, SERP1, SMARCD2, RAB5C, ARMC1, BCL2L11, RNF41, DGKG, PHF7, ATP1B4, CCND1, LRP6, MIA3, CERS6, CELF2, HCN1, SYNGR1, POGZ, BCLAF3
Column: NIHMS323367-supplement-9.xls-miRNA_target-X38
Caption: more positive siRNAs (confirmed hits); Green, genes with <2 positive siRNAs. See Supplementary Tables 2–**8**

Genes (116): ATP2B3, DAAM2, MED1, SLCO2B1, MIB1, BRPF3, HOXC11, ZNF516, ESYT1, CDC23, TET3, CBFB, CDV3, DPYSL4, PHF20L1, B3GALNT1, BCL2L2, GPC4, NEGR1, OBI1, EGR3, FAM168B, COL21A1, KCNK3, UBE2NL, CYBRD1, FOXD1, CDC42BPB, PTCHD1, KDM2A, CTSB, CDK16, CSMD3, SERPINE1, TENT4A, CCDC24, LAMC1, ARHGAP42, LNPK, PCDH9, NPAT, FRAS1, PIEZO2, BPTF, LLGL2, MTFR1, EPB41, ARPC1B, BHLHE41, KCNJ11, MBNL1, EIF4G2, CDK6, HELLS, PADI2, PWWP3B, GGT7, RREB1, LIN7C, CLIC4, CRTAP, FAM219B, CBX2, DHX15, C3orf70, ERBB4, HLF, SUV39H1, NLGN2, RC3H1, FAM204A, EVI5, BRK1, PURB, FRS2, HIPK1, EPHA8, ST8SIA4, IPO11, PELI2, LASP1, DIAPH2, PTPN9, DLG2, PALM2AKAP2, EEA1, LHX6, EIF5A2, RALBP1, TRMT1L, MMGT1, SMOC1, EML4, PHLPP2, COG3, PRRC2B, PRPS1, CPA4, NRP1, CHD1, TAL1, ERCC4, UBE2W, HOXD13, TET2, GIT1, CCDC85A, DAGLA, RBM8A, DNAJC16, BCL11A, KCNQ1, DLG5, SKIDA1, SCHIP1, FOSL2
Column: NIHMS323367-supplement-9.xls-miRNA_target-X39
Caption: more positive siRNAs (confirmed hits); Green, genes with <2 positive siRNAs. See Supplementary Tables 2–**8**

Genes (114): ZNF521, MAFB, NPC1, UBN1, BCL11B, HAO1, ERBB3, PLEKHH2, RSF1, CSNK1G1, TENT4B, CDC27, ARHGAP33, SRSF10, BRD1, ATOSB, ELL, CYP4V2, CAMK2G, CLSTN2, CEP170, DDX46, TNRC18, RAB1A, DLG3, RBM12B, ETV1, ERLIN2, NLK, PRRT2, CEP120, IARS1, RASGRP2, PIGR, HIP1, LMO4, EPHA7, ILRUN, FRS2, PAX2, FBRS, KRAS, PRKAR2B, ARRDC1, BIRC6, MTMR12, CUX1, CRKL, SLC30A7, TJP1, RORB, CELF4, BACH2, DCTN1, NCK2, R3HDM2, CHD9, GPR137, KCNMA1, PDE1B, LBH, BHLHE41, PGR, TNFAIP3, NSRP1, MSMO1, FZD5, FBXW7, CELF2, DNAJB1, LIN28B, FXR2, MGAT4A, LRRC1, TET3, EEF2K, EPB41L2, CMIP, TAF4, CDC42BPG, HSPA5, GPI, CCDC120, CHKA, DCAF12, ATP6V1B2, LRRC41, FAM222A, HAPSTR1, CYRIB, MITF, DICER1, EPHA4, PGK1, COL5A1, RIMKLB, NNAT, LGALSL, PHYHIP, KIAA0930, SNRPD1, MYH10, CDK19, UBE2G1, SRSF11, ESRRG, HIPK2, INSYN2A, DLGAP3, FBXO34, DLGAP2, JAM3, ELAVL2, DPM2
Column: NIHMS323367-supplement-9.xls-miRNA_target-X40
Caption: more positive siRNAs (confirmed hits); Green, genes with <2 positive siRNAs. See Supplementary Tables 2–**8**

Genes (111): BICDL1, EYA4, KMT2C, SLC39A10, CCDC28B, EXOC8, CNTNAP2, PPP6R3, INSIG2, EXTL2, FGFBP3, CLCN5, ELL2, HNRNPF, PHAF1, BAG5, POLDIP2, LMX1A, NFAT5, THBD, GABPA, PHF20L1, RBFOX3, NRAS, TRIR, DPP10, PTX3, MACIR, CPNE4, GRPEL2, CHM, CTNNB1, EHD4, CDK5R2, ATXN7L1, FAIM2, QKI, CSRNP2, FGFR2, DDX5, USP37, GABRB2, DMXL2, MAPRE1, DMPK, FRYL, RPAP1, CTTNBP2NL, NR2F2, DNAAF2, DMD, FBXL19, TMEM200B, FAM107A, MGAT4A, CDK8, LCN6, MTUS2, CELF6, SRSF10, RC3H1, TET3, PHB1, KBTBD8, INSIG1, WNT10A, SLC31A1, ZSWIM5, CNOT6, MAPK1IP1L, BRWD1, DOT1L, UBE2D2, LAT2, ERBIN, BICD2, CCNL2, DDX42, BEND4, FGF7, CDK5R1, DBN1, IGF1, LSM10, RDX, POU2F2, PDPK1, PEDS1-UBE2V1, SELENON, USP31, PDIK1L, DPY19L4, CCDC170, NTN1, SORCS1, RANBP10, EPB41L1, SCN1A, ASF1A, FBXL5, CXCL5, POLR2A, DPYSL3, ITGA4, MID1IP1, BCL9L, BLCAP, GALNT1, NFIB, ELF4, LIMK2
Column: NIHMS323367-supplement-9.xls-miRNA_target-X41
Caption: more positive siRNAs (confirmed hits); Green, genes with <2 positive siRNAs. See Supplementary Tables 2–**8**

Genes (111): ATAD2B, PRX, DTX1, PAN3, GAL3ST4, CXXC5, BTBD10, GALNT1, TGFBR1, LRP1B, GOLGA3, CNOT6L, BASP1, MB21D2, PPP1R15B, SCN2A, DUSP8, CLIC5, KCNK3, EGFR, RPP14, HM13, FAM20B, FOSB, RBM24, JAG1, ONECUT2, HEYL, SCN1A, CCL3, FIGN, EPB41, CTSB, SATB1, LYSET, RAD9A, TRMT5, DICER1, XPO5, FLRT3, GABRB3, PHF21A, CDCA7L, USP4, CDK6, PSMD10, CADM4, FABP2, ETV5, VCP, RAB1A, DPYSL2, EPC2, SRRM4, CDC14B, ELMOD1, KDM2B, CNR1, IDS, ZBTB41, SRSF6, BTBD3, LMO3, JAKMIP2, BMP3, BEND4, DNM3, MVB12B, NCOA1, NUDT17, CPSF6, TMEM86A, UBE2D3, COPS7B, PLD3, FOXJ2, TOR1B, SP8, TMEM242, RELL1, FBXO8, SP5, NTF3, NXF1, MAF, PABIR1, ATXN7L3, BMPR2, MCC, PEX19, OTUB1, KCNA3, KMT2A, PYGO2, EDA, KBTBD8, ARK2C, HNRNPU, SLITRK4, DNAJC5, COL5A1, CEP55, CELF2, NOX4, UTP25, FADS1, KIAA1549, CELSR2, BDH1, DEK, GIGYF2
Column: NIHMS323367-supplement-9.xls-miRNA_target-X42
Caption: more positive siRNAs (confirmed hits); Green, genes with <2 positive siRNAs. See Supplementary Tables 2–**8**

Genes (111): FOXM1, MAN1A2, AXIN2, DESI2, TMEM121B, BAG6, MEF2D, CD86, TMEM248, ERICH3, FHIP2B, CALML4, DHX35, DAGLA, CREB5, MTCH1, NSG1, WDR43, SRF, SPTSSA, EOGT, FNDC5, DIS3L2, PDE4D, EHMT2, OLA1, RAB22A, CXCL12, PDZD4, ERI3, SPOCK2, SMARCD1, THRB, TSC1, CDH13, LSM12, NXN, SLC38A12, FBXL19, IPO11, DENND11, PACSIN1, DIP2C, DYRK1A, EPHA7, RAPGEF2, HIC2, DPYSL5, CHD1, HELZ, BMPR1B, SCHIP1, ZC3H10, CNTN2, MYT1L, CCDC71, EXOC5, SCN2A, ZDHHC5, MYRF, XYLT1, BNC2, COXFA4, CEP170, RASA1, KCNJ2, FOXJ3, CENPB, CNOT12, GARRE1, SEC62, ELF2, KMT2E, FOXP1, SCN3A, PRKAB1, ID4, CILK1, RIMBP2, EEA1, TENM4, EDARADD, MEGF9, RBM33, ITPRIP, CPEB2, UST, ESRRA, ANAPC16, PLEKHA1, HEG1, SIAH1, CNTN3, H3-3B, GK5, RPS29, FNIP1, KCNH8, AMER1, FAM53C, BLMH, PPP1CB, CLIP2, GDF6, MECP2, ATCAY, OTUD3, LENG8, SMAD2, JARID2, SPTY2D1
Column: NIHMS323367-supplement-9.xls-miRNA_target-X43
Caption: more positive siRNAs (confirmed hits); Green, genes with <2 positive siRNAs. See Supplementary Tables 2–**8**

Genes (112): ESRRG, MTF1, PAIP2, CSRNP1, COL24A1, TNRC6B, DAB2IP, ENPEP, CREBZF, NCBP1, FBXO40, FOSB, SHOX2, KAT7, FAM81A, RBM12, HOXA1, DNER, DZIP1L, FEM1C, CHD2, EDC3, MIDN, MEX3A, CLOCK, SENP1, SMCO4, IGF2BP1, CALN1, ELAVL2, RDX, GPR180, CCDC92, FCGRT, CPEB3, RND2, ZIC3, COA4, C1orf21, SLC17A5, STK35, SCRN1, BMPR2, PRR12, GALNT7, HNF4A, RNF26, GSKIP, LHFPL3, SRRM4, RSBN1L, ST7L, BAZ2B, FAM78A, MACIR, YES1, RAPGEFL1, SUCO, EVI5L, MIPOL1, OSR1, FNIP1, EFEMP2, NFAT5, DHX40, CHD7, TNC, PPP4R1, TAPT1, KRAS, SLF2, EFNA1, IRS2, PRDM2, CORO1C, CAB39, FOXN2, CDH17, HIF1A, KCNH7, PCNX1, FOXP4, DIAPH1, PAPPA, DOCK3, WNT5A, HAS3, ZFYVE1, AGAP1, EIF1AD, BNIP3L, ATL3, CELF6, TEX261, ATG14, YY1, SLC16A6, GNAZ, CXCL5, PDHB, TAB3, CPEB4, IGFBP5, SUPT7L, FOXP2, CDC14B, OXSR1, USF3, EPS15, PTEN, FREM2, PPP1R11
Column: NIHMS323367-supplement-9.xls-miRNA_target-X44
Caption: more positive siRNAs (confirmed hits); Green, genes with <2 positive siRNAs. See Supplementary Tables 2–**8**

Genes (107): TBC1D20, ISM1, EPS15, NFIB, PSMF1, ZFHX3, SPTSSA, CRIM1, KLHDC3, ZBTB5, CHD6, KLF3, STK4, GGNBP2, CPD, SERF2, SLC23A2, ZNF292, MEGF11, FOXN3, EFCAB14, ANO6, STK40, R3HDM2, CERS6, TSN, SH3BP5L, NUDT11, MAPK1IP1L, CASZ1, PEX26, CD2AP, DACT1, EPC1, BTBD7, DPP9, BCL11B, TRMT1L, SAMTOR, EIF4B, EDAR, GRIK3, BRWD3, PRR7, DPM2, PCGF5, TOMM22, PRKAR2A, CFL1, AMER1, CHD9, FRMD4A, CHMP4A, CPNE8, COQ7, HNRNPD, MLLT3, MGA, ITGA3, ELF2, PDGFRA, SET, FGF7, ATMIN, LRATD2, GAD1, CYBRD1, CREBZF, CTDSPL2, SCN2B, FHDC1, CABP7, EMILIN3, SNX22, RGS17, CDC25A, ZHX2, MYB, ERLIN2, AGO1, BACE1, ZFP42, FZD5, SLU7, DLGAP2, DIAPH2, BRWD1, IGF2BP2, MYLIP, KDM3B, HMG20B, SINHCAF, IGFBP5, KMT5A, TDRD5, PDE5A, FBN1, USF3, RBMS3, PROSER1, HNRNPA2B1, SHANK2, PAIP2B, FOXO1, FGFR3, PHC3, GYPC
Column: NIHMS323367-supplement-9.xls-miRNA_target-X45
Caption: more positive siRNAs (confirmed hits); Green, genes with <2 positive siRNAs. See Supplementary Tables 2–**8**

Genes (106): FOXP4, SGCD, TMEM250, PARD6B, CLCN5, ELOF1, CPEB4, ENO1, EIF4E, FOXP1, SLC26A7, TET3, PDPK1, RTN3, FAM216B, LAMA1, C2CD2, BTBD3, DACH1, ELOVL6, MECOM, PIP4K2B, HEY2, LAPTM4A, MAF, KDM6B, HSPA12A, DLG1, SYNPO2L, CACNA1E, TMCC1, CRKL, FLRT2, SHROOM3, CHMP4B, BACH2, ITCH, DBT, SPRY2, EIF4G2, DVL3, GABRE, SLC25A42, E2F3, PSMD3, IGF1, MARK4, LUC7L3, LPIN1, UXS1, RIC8B, HS6ST2, FAM199X, CACUL1, TRAK2, CHIC1, PROSER3, PAN3, CPSF6, MYO7A, ITGB8, KLF12, SHANK2, NFIB, KLHL24, GK5, N4BP1, CLCC1, C2orf69, SLA2, CDC42SE1, MGAM, FHOD1, RAB1A, DOCK9, IGF2BP1, MIGA2, KCNJ5, RSBN1L, SPECC1L, FBXW11, CSNK2A1, H3-3B, ATP1A1, RARG, PIK3C2A, NPR3, TRPS1, ZNF395, GATAD2A, SLC12A5, ZNF664, NOTCH2, BSDC1, CDC42, EXT1, CCNG2, BCL2, FKBP2, VCF1, PDCD4, PNMA2, CHM, ADGRL1, PTCH1, KAT7
Column: NIHMS323367-supplement-9.xls-miRNA_target-X46
Caption: more positive siRNAs (confirmed hits); Green, genes with <2 positive siRNAs. See Supplementary Tables 2–**8**

Genes (106): SLC71A1, FBXW7, CDCA8, MIDEAS, PANK3, EMSY, MEGF11, FAT2, EPS15, HECW2, NCS1, SKP1, LUC7L3, SLC35F1, EP300, SLC26A4, JADE1, SZRD1, ENSA, SMG5, CD47, ATP2B4, CHRNB2, MAMDC2, DYNLT3, CELF1, TRIM2, MAP2K7, BTBD7, NIN, FOXO1, IGSF1, PURB, GNB4, CAMTA1, JDP2, KPNA6, FOXN3, ORC2, NFAT5, SCD5, TASOR, EPC2, DHX40, RABGAP1, BAG5, KCNK5, CHST8, FREM2, CHRM1, SORCS1, DLX3, FOSB, KLHL3, DOK4, EIF4E3, DLG5, LRCH4, CLOCK, EFS, PMEPA1, ERP44, GLI3, IGF2BP2, FAM135B, NUFIP2, LAPTM5, DCP2, MMP16, PTGFRN, CSNK1G3, GGA3, FNDC5, TRIM46, ITPK1, RUSC2, PLXNA2, NEURL1, TANC2, SHANK3, FRS2, PCGF3, TSPAN33, SPOPL, HTR4, CNOT6L, RCVRN, BDP1, FAM43B, PICALM, GJC1, JUN, C2orf69, CTDSP2, CDH24, PRICKLE2, CSNK1E, FAM110B, CAPRIN1, ST6GALNAC3, KCNJ2, SNRK, LCK, SERTAD2, WWC3, RIC3
Column: NIHMS323367-supplement-9.xls-miRNA_target-X47
Caption: more positive siRNAs (confirmed hits); Green, genes with <2 positive siRNAs. See Supplementary Tables 2–**8**

Genes (107): DIP2B, FAM171A1, LRP6, CTBP1, ASAP1, MYLIP, DNAJC30, CXCL14, MLEC, CDR2L, BTF3L4, PJA2, EPB41L2, NOVA1, RGS16, CSF3, OAZ2, BLCAP, BAIAP2, CNOT1, IGFBP4, MACIR, TRIP12, ST6GALNAC3, DMD, HRC, SNAI1, FEM1C, TENT5C, FOXN2, VAPA, EPAS1, MAPK1, FLNC, OTUD4, ANO8, GID4, ELAPOR2, KDM5B, GNAI3, SEMA6A, GHR, FOXP2, GALNT17, LAMC1, CHST1, LARP4B, HAPSTR1, PIGA, NKAPD1, PDE8A, LRRC7, CLCN5, ESR1, ERBB3, KCTD15, GIGYF2, MEX3A, CTDSPL, RPE, SH2D4B, NUP58, SMAD4, KDM6B, C3orf18, C1QL1, RAC3, PTGFRN, SHANK2, ZBTB34, EML3, CAPRIN2, MMP11, TIAM1, AXIN1, TMEM121B, GPATCH8, CDC40, ZCCHC17, TSHZ3, FOXP4, SRGAP1, SPECC1L, RBPMS, GPC1, LIF, EIF2B1, DUSP15, HIPK2, FBXO41, RPS6KA4, PLXNA4, BEND4, SRPRA, PRKAR1A, EDEM1, STAC2, PCBP1, FSCN1, CELF1, RTL8B, IL1RAPL1, SUSD6, FOXG1, SLC37A3, COBL, NFIC
Column: NIHMS323367-supplement-9.xls-miRNA_target-X48
Caption: more positive siRNAs (confirmed hits); Green, genes with <2 positive siRNAs. See Supplementary Tables 2–**8**

Genes (105): CEP135, SF3A3, CLCN6, DAZAP2, MTMR14, C2CD2, ST3GAL3, FOXP2, SUPT3H, TMEM242, CSNK1E, SMC6, RTL5, PIK3R6, DHX15, PCBP2, LCOR, USF3, PPP1R12B, CPEB4, FKBP1B, CCSER2, EPB41L4B, GNAO1, GATAD2B, PAX6, COL16A1, NAA15, KCMF1, TMX3, CCNG1, SLC39A1, DLG5, LIMD2, KBTBD8, STMN1, STARD7, VEGFD, TRIM5, CHIC1, MINK1, FOXJ3, UBE2V1, ERC1, LRRN3, GCC2, RUNX1, KHK, PTCHD1, EDF1, ZNF148, B3GLCT, DPP10, GPR155, UBE2L3, BAZ2A, SRRM2, IPPK, EPHA8, CYP20A1, MAN1A1, PRKD1, NUDT4, GREM2, GID4, CDK16, SLAIN2, FURIN, LSM12, JARID2, CDR2L, BMI1, RAP1B, FOXO1, HS3ST4, GNA12, PROSER1, DCANP1, PTPN2, SLF2, SYNGAP1, CAST, FBXW11, DUSP2, FXR1, PAFAH1B1, ERLIN1, ARHGAP35, TIAM1, ARK2C, CLOCK, AGO2, GAREM1, HNRNPA2B1, SAMTOR, KLHL24, TSPOAP1, PURB, FAM107B, CLK3, CTDSPL, DCLRE1B, ZNF423, SCARB2, NRSN2
Column: NIHMS323367-supplement-9.xls-miRNA_target-X49
Caption: more positive siRNAs (confirmed hits); Green, genes with <2 positive siRNAs. See Supplementary Tables 2–**8**

Genes (102): CENPB, PDE4D, TXLNB, FLOT2, TENT4B, ZNF189, CPSF6, CERCAM, DDX3X, CBFB, MDGA1, EPS15, MANEAL, UTP25, FBXL3, B4GALT1, DOC2A, MECOM, STX16, UPF1, MTF1, UBR1, GAL3ST3, DYNLT5, GPC4, ERC1, C7orf25, CSNK1G3, PABIR2, PEG10, HS6ST3, GNAQ, RUNX3, TOX4, GTF2E1, ENAH, KMT2C, FBXO45, COL5A1, EIF4EBP1, TOX, CREBRF, KRT83, PTPRB, CAB39, AGFG2, USP3, TAB3, GRIK2, FOXK2, PPFIA1, CNNM2, PPP2R2A, SKIDA1, SPTBN1, GRIK3, SLC2A13, NUFIP2, STRN4, DCP1A, MAN2A1, TAMALIN, SOX11, KIAA0513, GNAZ, KCTD17, SYN2, KLF12, DCBLD2, SRSF2, CELF2, RAB13, CLOCK, FNBP1L, ESR1, MYO5A, CDK13, GLCCI1, PTEN, USF3, EPC1, SEC61A1, VIPAS39, BNC2, FGFR1, ELAVL2, RASL10B, SDC1, CHST1, SAMTOR, RIMBP2, TANC2, BCL2L2, DIRAS2, CNOT6L, NCOA1, NCS1, E2F3, RBM33, PCYT1B, PHF14, KCNE5
Column: NIHMS323367-supplement-9.xls-miRNA_target-X50
Caption: more positive siRNAs (confirmed hits); Green, genes with <2 positive siRNAs. See Supplementary Tables 2–**8**

Paper: PMC3229641 (part 2 of 6)
